Paper: PMC3227591
Source: Rummagene, which extracts columns of genes from supplementary tables. Genes are given as human symbols even where the study used another organism, and not in the table's order.

Column: 1755-8794-4-75.nxml--5_partner
Caption: that three of them formed in-frame transcripts, as described below and summarized in Table **3**  Candidate gene fusions supported by PE and junction spanning reads with PEFS >= 5EHFNTRK3PCDH7ADRBK2C20orf132HSP90AA1
Genes (6): NFIA, WWC1, ADNP, MTAP, ETV6, CCDC126

Column: 1755-8794-4-75.nxml--3_partner
Genes (6): HSP90AA1, PCDH7, NTRK3, EHF, GRK3, MROH8
